Paper: PMC9372268
Source: Rummagene, which extracts columns of genes from supplementary tables. Genes are given as human symbols even where the study used another organism, and not in the table's order.

Column: Table_2.xlsx-Supplementary_table2-name; Table_2.xlsx-Supplementary_table2-shared_name
Caption: Click here for additional data file
Genes (14): ITGAM, NLRP3, CORO1A, PTEN, CXCR4, MYD88, CTNNB1, ITGB2, CTSS, CD28, LY86, VCAM1, CD44, SLAMF1
